Paper: PMC3156288
Gene lists read by software from the paper's tables and supplementary files (Rummagene). Names were converted to human gene symbols, whatever the organism studied; row order is not kept.

Column: v1.xml-Table_2-Gene_Symbol
Genes (26): TG, HLA-DPA1, FOSB, PDIA6, TPO, TNS1, RRBP1, ATP1A1, C3, HYOU1, CLIC3, SDF2L1, FKBP2, CAPG, NELL2, CPE, APMAP, HSPA5, FCGBP, PCSK1N, GDF15, CKS2, MANF, SORBS2, PPIB, MPPED2
